Source: Rummagene, which extracts columns of genes from supplementary tables. Genes are given as human symbols even where the study used another organism, and not in the table's order.

Genes (7): CIDEA DGAT2 DGKA DLK1 LEPR SCD WNT10B
Column: 12864_2022_Article_8857.nxml--Gene
Caption: the GenScript Primer Design online tool, were synthesized by Beijing Qingke Xinye Technology (Table **4**)  Primer sequences and product sizesDGAT2ReverseSCDLEPRDLK1WNT10BCIDEADGKAβ-actin

Genes (128): ABHD6 ADAMTS20 ALDOC ANGPTL2 AOAH APBB1IP APLN APOBEC2 ARHGAP4 ARR3 ARRDC5 ART3 ASIP BIN2 BTG2 BTNL9 C1QTNF6 C3 CCN5 CD101 CD248 CD53 CD55 CD83 CFP CIDEA CILP CLEC14A CLEC3A CRACD CXCL10 DACT2 DBN1 DGAT2 DGKA DLK1 EGR3 EPX FAM107A FAM181A FKBP5 FLRT2 FLT1 FOXO6 GALNT5 GCA GIMAP6 GMFG GPCPD1 GPR156 HCK HEY1 HIF3A HIPK4 HK2 HMOX1 IL17B INPP5J IRF8 ITGAL KCNMB1 KIF18B KLF15 LCP1 LEPR LGALS1 LNX1 LTF MAPK4 MEOX1 MGST1 MRPS6 MSC MT3 MTFR1 MYH11 MYL9 MZB1 NLRP1 NRK NTSR2 P2RY13 PCDH17 PER1 PGAP4 PLA2G3 PLEK PLEKHO2 PM20D2 PRKCZ PRR32 PTPN6 RAC2 RFXAP RHPN1 RNF212B RRAD SCD SEMA3A SESN1 SESN2 SGK1 SIM2 SLC1A3 SLC1A5 SLC23A3 SLC29A2 SLC38A4 SLC43A2 SMPDL3A SMYD2 SPI1 STC2 SYNE3 SYTL5 TEKT5 TGFBI TIMP4 TMEM140 TMEM37 TRAF3 TTC21A UNC5A UPP1 VWCE WDFY4 WFDC1 WNT10B
Column: 12864_2022_8857_MOESM1_ESM.xlsx-Sheet1-Table_S1_Gene_names_information_about_different_genes_screend
Caption: the H and L groups was almost the same without a significant difference (Fig. **1**)  Additional file 1: Table S1. Gene names/information about different genes screend

Genes (36): ABHD6 ALDOC ANGPTL2 APLN ART3 ASIP BTG2 C1QTNF6 CCN5 CD53 CD55 CD83 CIDEA CXCL10 CYP4F3 DGAT2 DGKA DLK1 EGR3 FKBP5 FOXO6 GPCPD1 HMOX1 ITGAL KLF15 LEPR LGALS1 MAPK4 PLA2G3 PTPN6 SCD SGK1 STC2 TGFBI TIMP4 WNT10B
Column: 12864_2022_8857_MOESM3_ESM.csv--Table_S3_38_differential_genes_related_to_fat_metabolism
Caption: study mainly focused on the fat metabolism pathway, as a large number of DEGs (**3**)  Additional file 3: Table S3. 38 differential genes related to fat metabolism

Paper: PMC9463830
